Paper: PMC9495876
Source: Rummagene, which extracts columns of genes from supplementary tables. Genes are given as human symbols even where the study used another organism, and not in the table's order.

Column: antioxidants-11-01675.nxml--Oxidative_Stress_Parameters
Caption: in the diabetic group only, adjusting for age, sex, and BMI in both cases (**Table 4**)  Summary of significant (p < 0.05) Pearson correlations (r) between plasma miRNA levels and oxidative stress and inflammatory measurements in all participantsSODGPxAOPPCATLPOIL-6GSSG/GSHIL-10
Genes (5): SOD1 IL10 CAT IL6 LPO
